Source: Rummagene, which extracts columns of genes from supplementary tables. Genes are given as human symbols even where the study used another organism, and not in the table's order.

Genes (728): MPO, IL17A, PRKCA, TGM5, NCR1, CLEC4C, RASGRP3, TBX21, ADAMTS14, FPR1, SIT1, AIM2, CMA1, GZMM, MBL2, SLAMF6, HS3ST1, RAB20, IL1B, CSRNP1, LILRB2, BMPR2, CXCL2, CD40LG, IFITM1, DYNC2I1, ZBTB16, MLPH, KLRG1, MRGPRX1, ENTPD1, ELANE, LTBR, CXCR6, UGT1A8, SERPINB9, NPIPB15, ADAM28, CTSK, UCP2, GDF15, S100A9, GP1BA, F13A1, PRDM1, IGFBP7, MAP3K2, CAMK2D, IL18R1, SPON2, TGFBR1, BACH2, RAB30, A4GALT, CD69, CCR5, GPR34, DPP4, CLEC2D, IL32, GATA6, PLTP, ADORA2B, STYK1, MRGPRX2, TLR3, COPZ2, CPA1, CD19, BCL2, STAB1, JAZF1, STAG3, GZMB, HDC, MS4A3, SPIB, CEBPA, PDK1, LAMP3, TCF7L1, CD37, TPSAB1, KLRB1, CCL2, CD79A, PDCD1LG2, ARHGAP45, CYP27A1, CD52, GRM6, SLAMF7, RGS1, CCR1, KCNA3, SERPINF1, H2AC8, IL5RA, NCOR2, GZMA, FRK, ITGAL, IL4R, EAF2, CDC42BPA, GPR183, RNF180, LST1, AQP9, OTUB2, NAAA, GPR25, BHLHA15, HMBOX1, GPR171, SLC37A2, HPGDS, ITGAX, ABCB9, CRH, IL2, PACSIN1, CRP, MYLK, VPREB3, KIR3DL1, HSPA13, LY86, SNX20, S100A8, FAR2, EGLN3, CCL17, CCL22, BST2, CD79B, IKZF2, DENND5B, LRG1, BLNK, HLA-DRB1, BCL11A, ITGB5, ALOX5, PRTN3, PLEK, MME, PPARG, CUX2, FOXP3, MICAL3, CD27, HS2ST1, CXCR3, EPX, MMP8, CAMP, DUSP5, TULP3, ESYT3, CTSW, LPCAT2, S100A4, RALGPS2, PCBD1, JCHAIN, RASGRP2, ADGRG3, EDNRA, SPRED1, CD207, IRF5, COBL, FMNL1, OSM, DAPP1, P2RY14, HLA-DMA, TPSG1, ITGAM, SLAMF8, CTLA4, GNLY, PTGDR2, ZDHHC13, ARMCX3, ARG2, TYROBP, CYP11A1, CDH9, ASS1, ENPP1, NRP2, CCR4, TNFSF11, LYVE1, BRAF, TMEM156, CXCL1, IL7, HCK, MS4A7, CSF1R, CD40, CD86, TCL1A, ST6GALNAC4, ITGA2, CSF2, FGFBP2, TRAF1, CD14, IRF8, ENAH, TNF, KLRF1, NR3C1, DOCK8, P2RY10, BBS10, DAB2, GNG7, ENPP3, DDC, CD24, CEACAM8, SIGLEC7, IL5, CYTH4, DOK2, NCF1, GPR68, SIGLEC10, CREB3L1, SMARCA1, ARL11, PCDH7, PDZD4, UGT2B17, CD1D, TNFRSF18, CCRL2, NAPSA, ACP5, SERPINB1, SP100, ZBP1, SEMA4A, WRN, LTB, APBB1IP, MS4A2, XCR1, CNGB1, TPSB2, HLA-DMB, SAMD3, ST6GALNAC3, BST1, DNASE2B, KLRD1, IL16, ASPRV1, IL33R, MCEMP1, GZMH, H2AC6, LIMA1, SOCS1, RIOK2, FADS1, MYO1G, LRATD1, PPP1R14A, NFATC2, BLK, SEPTIN6, BACE1, TNFRSF13B, SPAG4, SUPT3H, CCR7, LILRB1, CDH1, CCR3, SLC11A1, KLF4, IL17F, LRRC32, HS6ST2, IL4, ADGRE5, DGKA, IL3RA, PTPRCAP, CABLES1, NMBR, DGKI, SP140, TRAF4, PILRA, MAST1, ICAM1, NR4A3, MANEA, KRT4, KLRC1, AMPD1, CCR2, BATF3, BTLA, CEACAM1, MAN1A1, GNAI1, CXCR2, CCL4, SOCS2, DOCK2, CARD6, GPM6A, CCL7, PIGY, HOPX, ATL2, MEP1A, ICOS, NKG7, ZNF286A, ABCB4, CCR8, RORC, BIRC3, PPIB, GATA2, IRF4, OAF, SORL1, IL2RA, IL7R, ITGB8, ITM2C, FCRL2, CD163, CX3CR1, PPL, SIRPA, IL9, MRC1, FCER2, CD247, GRIK2, CD1B, RNASE2, STAP1, SNCAIP, CYTIP, GPC4, TGFB1, SLA, MACROH2A1, PAPSS2, IFNG, HGF, MS4A1, HLA-DPA1, CD28, HLA-DPB1, CXCR1, PTPRC, PIAS1, HLA-DQA1, PCP4L1, ADAM8, ARG1, TBC1D10C, IRF7, CD36, FCER1A, CD1A, TREM1, PLEKHG5, DUSP1, ADAMTS9, BMP4, NT5E, MMP12, RAPGEF6, P2RX5, PDPN, PRG2, SEPTIN1, IL10, RBPJ, CXCL16, CTSG, NCEH1, MFGE8, HTRA2, RNF39, PRG3, TRANK1, SAMSN1, MILR1, SLC7A5, GRM8, ZBTB46, PERP, CD200R1, TREM2, BIN2, CD33, GNAZ, SIGLEC8, RYR1, KPNA4, TREML4, GIMAP4, SLC15A4, ADPGK, CD72, AP1S3, CD3G, DERL3, PGLYRP1, ANXA1, LRRC66, SIK1, TEC, TIAM2, PNOC, CCR6, SLC26A3, OAS3, DIABLO, CCDC141, RUNX3, LSAMP, NIBAN2, OPTN, GASK1B, CD1C, CD84, CXCR5, LYST, AZU1, CD5, CD44, SERPINA1, CLEC4G, E2F8, CYBB, SLC7A7, FGD2, LCN2, FOXP1, CD5L, PLAU, MAP3K8, RGS13, VSIG4, SLC6A4, NEO1, RAB7B, KCNE3, LTA, CLEC7A, CD80, CD244, CTSS, C3AR1, ARHGAP9, RORA, LY75, NFIL3, ZFAT, HTR1B, CCL11, TNFRSF13C, NRP1, OSBPL8, PARP14, ARHGAP15, ETV6, HHEX, REN, OSBPL5, ADORA3, PAX7, HILPDA, IL2RB, TLR9, HS3ST3A1, RELB, RHOH, CR2, MGST2, SLURP1, IDS, IL2RG, CLEC9A, TNFSF8, LAMA5, RBFOX1, ST6GALNAC5, FCGR2B, ITGB7, S100B, C2, MS4A4A, TPH1, KLK1, DUSP2, LILRB4, SLCO2B1, TNFRSF4, TLR4, HLA-DRB5, IGLL1, IL17RB, EXT1, ZNF165, CD68, BANK1, STAT6, STARD13, KMO, KIT, CD209, SELENOP, SLC29A1, NFKB1, LAIR2, PTCRA, UNC93A, XCL1, HPGD, CD3E, SKAP1, LEF1, CXCR4, P2RY1, CD4, CD7, CFD, GATA3, CD8A, HLA-DQB1, ANGPT4, SLC31A2, MZB1, FHL2, CCR10, CHSY1, CD2, NPL, PLBD1, LAG3, RNASE6, SELL, ENO2, BEND5, SIGLEC6, CD9, CD22, PDK3, P2RY6, CCL24, DNM3, CSF2RB, ROR1, MAF, H1-3, CST7, PCDH15, ERN1, TCF7, ADGRE1, TXK, ITGAE, HLA-DOB, CCL3, CADM1, KLRC2, IL6, LTF, IL1R1, CD200, CPM, GABBR1, HSD11B1, FLT3, SLC45A3, L1CAM, FOLR1, CHIT1, ACER3, GPNMB, MARCHF1, CD93, CD74, MEIS2, CLEC4E, KCNG2, MAOB, FGR, LAT, VWA5A, CD274, PAX5, SLC12A1, CD83, ADGRG5, PLG, CD177, CD55, FBXO9, IZUMO1R, CLEC4D, SH2D2A, HAVCR1, HLA-DRA, SLAMF9, TCF4, KDELR3, CD180, FABP4, LILRA5, CCR9, CCL5, TNFSF13B, CFP, PRF1, NIBAN3, SDC1, FUT4, BCL7A, SLC4A4, XCL2, JAML, LGALS3, RNF128, DEFA3, CPA3, CLEC10A, SYK, FCGR1A, ZBTB32, FGL2, IL13, IKZF1, SGCE, BTK, GPR18, FCGR3A, LAMP5, SLC26A8, MBOAT1, GPR132, PECAM1, PSTPIP1, CXCL8, SLC1A5, RAB27B, ARHGEF1, CD3D, CHST1, SLC15A3, IFNA10, NLRP3, IL1R2, INF2, CSF3R, LTC4S, RAPGEF2, UNC13B, HP, HAVCR2, DNASE1L3, ACSS2, MMP9, SMPX, GRAP2, LCK, AXL, EPSTI1, IFNAR2, VCAN, NDST2, FADS2, LILRA4, KLRK1, RNASE3, NCR3, ADAM19, TNFRSF17, DCLK3, CD38, TLR7, AIF1, IL21, HFE, SCIMP, DEFA1, GZMK, PTGS2, MS4A6A, ID1, MCTP2, LIME1, CD300A, MROH7, PDE1C, AHR, STK32B, PLAC8, IL22, TRADD, GIMAP1, C5AR1, HNMT, PSG2, KIR2DL1, TLR2, SATB1, LYZ, SEMA6D, MITF, ACHE
Column: 41408_2024_1024_MOESM3_ESM.xlsx-Supplementary_Table_2-Supplementary_Table_2_Gene_signature_matrix_of_16_types_of_human_immune_cells

Genes (217): SLC16A1, CSE1L, ZWILCH, BYSL, ELK4, COA7, CCT4, NOB1, NR1I2, NUCLEOLIN, PFDN2, NOLC1, LSM2, P2RY11, PAICS, CCT2, UBAP2, PTAR1, CCNB1IP1, TICRR, PDCD5, TRIAP1, MRPL9, POLD2, METAP2, STEAP3, URB2, STK38, TIMM8A, RERG, CHCHD3, CLIC1, PLAGL2, PUM3, CCT5, RCC1, SPOPL, NDC1, CCDC150, MRPL14, RBBP8, DDX49, MAGEA6, POLR1A, NIFK, FANCI, PUS7, NPM1, TPX2, ATIC, TSR1, MRPL47, COX7A2L, TMEM97, ALKBH2, HYCC1, SLFNL1, TNPO3, OLA1, OPA1, ORC1, DSCC1, PES1, BAK1, BOP1, CTPS1, CCT6A, SLC38A1, CMSS1, AHCY, GPN1, CHAF1A, LDHA, HEATR1, AGPS, EIF3E, TAP1, NMD3, ATP13A3, BUB1B, EFTUD2, CENPL, CCT3, DDX21, TMEM183A, KIF14, CSAG1, TFB2M, NAA50, ZC3H15, PLAAT2, ABCF1, TIPRL, EIF6, NOL10, SPAG5, POLR1B, CCT8, HNRNPF, PTMA, RSL1D1, RAD18, NAA25, PNRC2, POLR1C, ZNF121, MRPL37, PTEN, GRPEL2, HMGA1, WDR75, TOMM70, SMIM13, MRPL10, DKC1, GPATCH4, NOP14, TNPO2, HDGF, NLN, NUP155, TRIP13, GGCT, SH2D2A, RCC2, MAT2A, AAR2, DNAJC2, PAGE5, NOP16, AIMP2, ASPM, KNL1, TMEM43, CCNB2, IFRD2, TRIM59, PPIA, CBX3, COPS2, LRPPRC, NDC80, SSBP1, PA2G4, TOPBP1, SNRPD1, HSPD1, NDUFB9, UQCC5, SRPK1, RPP40, EEF1E1, TUBB, FASTKD4, ALDH1B1, RRM1, ENO1, GLUD1, RRM2, MRPS30, FKBPL, POLR1F, MTPAP, FXR1, SNRPE, CCDC86, LRRC58, MACROH2A1, MRPL44, HSPE1, KCTD20, GTPBP4, NUF2, NONO, FAM111B, SKA1, FARSB, PFDN4, NCAPG, ANKRD13B, DLD, CKS2, HSP90AB1, LYRM4, SMKR1, WDR12, APEX1, PTRH2, WDR43, PPA1, XPO5, MTHFD2, SETD7, MRPS35, PCLAF, SLC19A1, TMEM41A, EIF3B, RRS1, PDSS1, SERBP1, NPM3, BLMH, PPM1G, PMPCB, EZH2, RAN, ADCY3, SRPK2, UHMK1, NUDT3, C1QBP, BZW2, SLX9, PSMG2, GART, NUSAP1
Column: 41408_2024_1024_MOESM4_ESM.xlsx-Supplementary_Table_3-Supplementary_Table_3_Genes_with_significant_positive_and_negative_correlations_with_PBM_scores

Genes (790): ELF5, ZNF688, SEC62, GPR88, COLEC12, SRC, ABCA8, BLNK, TYROBP, MS4A6A, PMP2, PDLIM2, CTHRC1, MT1F, ADORA3, PMP22, P3H2, PPP2R5B, CP, TMEM134, MDK, DCLK2, BLVRA, SLAMF7, OXER1, CEACAM1, GIMAP8, P3H3, GIMAP1, ZNF618, IGSF6, MYBPC3, FAM114A1, BASP1, NOXA1, NRP1, KLHL22, CTSH, NRP2, CREB3, DENND5B, TOP6BL, PCSK2, GIPR, TNNI2, SIPA1L3, TBC1D10A, SLC16A2, ADAP2, FLVCR2, IGSF21, KNTC1, COG3, SDC3, SGPP1, HELQ, PDE9A, FAM20C, B4GALT7, TFEC, CFAP184, SNX7, ITIH1, CXCL12, PLCB2, FBXO44, SESN3, LST1, PDGFC, NLRP3, LYPD6B, BHLHE41, MSLN, IQCN, ASPA, SLC12A7, CCS, TEF, FBXW4, PLA2G7, SLC1A3, PTGR1, PRICKLE1, MS4A7, FBXO16, IDO2, MANBAL, OLFML2B, KNDC1, PRLHR, EBF1, LAMB2, TIMD4, BCAM, FAM167B, SLC37A2, TMEM234, RABEP2, ZSCAN18, APOE, DDR1, MRPS31, KLHL36, FCRL5, FOSB, IPCEF1, CD84, TAGAP, UNC13D, AMFR, ZNF215, HIP1R, LCK, SYNGR1, FGFR1OP2, CD68, HMOX1, PNMA8B, SEL1L3, SYK, CPNE5, PLPP5, TCL1A, TXLNB, SORBS3, ADA2, HERC3, SLC38A6, IRF8, LIN7B, ITFG2, LOC102723407, RNASE1, UNC119, SLC15A3, CBX7, AIF1, IL10RA, HRH1, CAP1, SARAF, LRP1, CYP39A1, MYOM1, FEZ1, SYNDIG1L, ATP6V0D2, LILRB5, DUS2, OSGIN1, SHE, PPP1R17, CDK2AP1, KIF13B, LILRA4, NDST3, ZNF251, CLCF1, MS4A4A, C10orf105, FCGR2C, PAX5, MTA3, SYT9, TK2, LGALS4, FOLR2, GPR161, SIGLEC8, TMEM176B, GOLGA8Q, PER3, GIMAP5, WNT4, TMEM150B, GPRC5B, VMO1, VANGL2, CLIC6, RAPGEF3, SCRN2, RGCC, ARHGAP44, CDNF, AOAH, PRKCD, PLCG2, LMO2, TSHZ3, NCF4, RUSF1, F2RL1, LRP3, AKR1A1, TFCP2L1, DHRS3, SSPN, NXN, MVD, CCDC102A, FBXO2, ABLIM3, MMP19, ARSD, MRC2, CMKLR1, CCL2, TRPC3, TMEM176A, GOLGA8N, GH1, ZNF385A, SELENOP, BTN1A1, ARHGEF10, TRABD2A, FABP3, LHFPL1, LILRB2, BCKDK, RBMXL2, GPR183, CETP, SCIMP, BACE2, FRMD4B, WNT1, ARSA, TRDN, BAHCC1, EGR3, SLCO2B1, CASR, NMRK1, DMTN, CEBPD, DCHS1, FNDC4, DBP, TCEAL2, OPRD1, MBP, CNMD, REEP5, CSF1R, ENO2, CTSL, KCNQ4, PNMA8A, NR3C2, SHC2, KCNJ5, PPP1R37, CPQ, TBC1D10C, TBX21, COL24A1, MZB1, LIPT2, JUN, TMEM59, MYZAP, WSB2, PLEKHG7, APAF1, AFAP1L1, CYBA, SRPX2, FSCN1, LPAR5, VCAM1, ACSM5, GPX3, TRPV4, ZFHX3, PTGER4, DUSP6, AKT3, TTYH3, CPM, SAMD7, C8orf58, CD5L, CTSB, SPATS2, TMEM229B, ZMYND15, QPRT, RGL3, CD300LF, SPATA6, SERPING1, DENND5A, CYP46A1, SLAMF8, FPR3, CD163, MRO, AMPD1, NINJ2, EPB41L3, WBP2, ALDH1A1, CLMN, TDRD6, TMCO4, MFSD2A, TSPAN15, CDH23, CPVL, C1QB, GPCPD1, GRAMD1B, GOLGA8R, SCNN1B, SLC7A7, GNA15, DSCAM, HCAR2, TMEM37, BCL2L2, GPR142, GRK3, HAVCR2, PDZRN4, BEND5, PEBP4, CD79A, KCNMA1, CDH13, POC1B-GALNT4, PSAP, PTOV1, CMTM3, USP11, ZC3H12D, MAP1LC3A, DNAAF9, RASSF6, TMEM26, UBE2L5, TMT1B, CSGALNACT1, PSTPIP2, CD74, HLA-DQB1, TMEM219, CD209, ATP9A, PLPP3, OR2AG2, TNFSF12, GPR153, CD4, SYTL4, CCDC183, SPSB4, SPRY2, PLXND1, SPAG4, ADGRB2, PPM1K, CLEC10A, TSEN34, NFAM1, HLA-DOA, TCEAL3, ABR, RSPH4A, HLA-DPA1, B3GNT7, SMIM1, SLC45A3, RNASE6, C1QC, TMPRSS13, CD82, S100B, CYP1B1, ADCY7, CREBL2, PXDC1, A2M, P2RY12, KLHDC8A, UNC50, DYSF, HLA-DPB1, DNAH8, MYL2, ANK1, RPS6KB2, NOTCH3, EPB41L2, AXL, PKD2L1, FES, SYCP2L, SIGLEC11, FCGR3A, NECTIN2, NYNRIN, LMTK3, GNG2, PCED1B, LMF1, MFHAS1, PRKCA, CEBPA, RAB26, BBIP1, NCOA7, SYVN1, GIMAP7, LPAR1, VPREB3, PLXDC2, SLC2A6, RAB3IL1, TNFAIP2, MAP1LC3C, PDE6G, VASH2, NXF3, ZDHHC2, DNAJB2, GFRA2, MSRA, CCDC170, PLEKHH2, PPM1N, CR1, SLIT1, SLC41A2, SLC4A8, RIMS3, DOK3, IL17RC, FBLIM1, PTAFR, MYO1G, IL18, RAB32, SGSM3, CD79B, LY86, LILRA1, CCDC159, TLR10, COL6A1, C1orf162, CTSZ, FCGR2A, SIGLEC7, B3GNT9, SOBP, ITGA9, WDFY4, CABP4, RAB20, TMEM106A, LYVE1, STPG1, CUEDC1, PNPLA3, NUPR1, MAFB, MFAP5, NLRP14, COQ10A, CD22, RAP1GAP2, SMARCB1, RIPOR1, RAB39A, TNFRSF4, CHKB, DUSP15, POU2AF1, SIRPB2, GMPPB, TNFSF8, GNGT2, ZNF469, CHST13, OSBPL10, FCGRT, SIRPA, DSC2, PARVG, TSPAN4, PPARG, FRMPD3, ITGAD, RILP, DTX1, FLT3, TAPBPL, BFSP2, P2RY13, PDCD1LG2, SLC25A1, CADM4, SYNDIG1, FCER1G, RS1, CD38, FNDC5, TBC1D4, TCIRG1, SLC46A3, GPNMB, VSIR, CASTOR1, ITIH5, MS4A4E, INSYN1, NID1, CD1C, ATP10D, FABP4, ASCL1, PIK3AP1, HS3ST2, TCHH, RGS13, CFP, MRC1, KLHDC1, SGK3, CLDN23, RHBDF2, LILRA2, MAN1C1, ZNF677, PTPRS, CD19, PNOC, MYO10, CYTH4, SMIM20, PIWIL4, HK3, PTPRJ, MYL4, EBI3, HLA-DRA, P2RY10, TLL2, MS4A14, SLC40A1, HLA-DMA, ADGRG5, STAP1, HLA-DOB, NRTN, ABCB11, RNGTT, MATN1, SELENBP1, ABI3, GRIA3, CRYL1, AEBP1, FGFRL1, CCDC80, VASH1, PID1, DLL1, CD24, CIBAR2, SLC25A30, CHL1, ZAR1L, HID1, CORO1B, KCND3, ERRFI1, A1BG, HSD17B14, STARD13, DZIP1L, HLA-DQA1, NPL, HLA-DRB1, HDAC11, QPCTL, TMEM8B, KLHL14, KCNA5, HHEX, KCNJ10, FCRL3, LYNX1, FCER2, PIP5K1B, SLC15A2, VNN2, FNDC3A, DOCK1, RIMKLB, APOC1, CARNS1, ENTPD4, PINK1, FCRLB, CTTNBP2NL, SMPDL3A, KIF13A, TRPT1, RAB42, C3, THAP7, PAH, ABCC3, SIGLEC9, GNB3, AMIGO2, CTSD, LILRB1, FXYD6, DRAM1, IQSEC2, DEF8, AKAP12, CXCL16, SASH1, PRKAR2B, RUBCNL, CD40, SPI1, CD72, ARRB1, NUDT22, SPIC, SIX5, SOX8, UST, NIBAN3, CAMP, HYI, ITM2B, CTBP2, SSR4, CD81, MSR1, LGMN, SAT2, RCAN3, GIMAP6, DTNB, IFT27, ZNF366, IGLL1, HCK, JAML, EPHB6, TSPAN31, FHIP2B, SDC2, KITLG, UTS2B, BLVRB, HLA-DMB, CD27, SFMBT2, HLA-DRB5, P2RY8, TNFRSF13C, NOL3, MERTK, PLA2G2D, AFF2, MEI1, SUCNR1, MILR1, MOXD1, TNFRSF18, DERL3, PELI3, GIMAP4, ATN1, KCNE3, IGL, NAGK, SLC22A17, NCMAP, CLIC3, SHF, SCARF1, ACVRL1, MROH8, MPEG1, C3orf18, SOX5, PRKN, GGA2, TGFBI, ASAP1, GGTA1, MOB3C, CYP3A43, POLD4, TP73, CIITA, AFF3, FCGR2B, DGKA, CRACR2B, DNTT, CCL8, SWAP70, SULT1C2, CD36, CD14, IGFBP5, FKBP2, NKX6-3, ALDH2, ZEB2, MNMIP1, OTOA, NPC2, KCNK10, CYP2S1, GALNS, VAMP1, FUCA1, PLEKHG1, CNRIP1, C1QA, ACACB, GPR137B, SMTN, SLC7A8, DLG4, ADORA1, RILPL1, GABRB3, BAIAP2, TGIF1, GNG12, EPHA1, ARHGEF40, CCL13, SCN1B, RBM6, SASH3, HNMT, SLC25A45, TCF25, LRRK2, IRF3, GSTP1, SLC25A27, ATP8B4, HAAO, MAP4K2, SIGLEC1, FYB1, TMSB4X, DMKN, PRCD, CLEC17A, VSIG4, NCKAP5L, DTX4, KIF26A, C17orf107, ACBD4, RIN2, SMARCA1, TCF7L2, ALDOC, BEND7, LTBP3, FUT6, SULT4A1, CCL25, CD34, ORAI3, MYOF, HPGDS, BCAR3, FBXW7, GPR34, KLHDC8B, UNK, EGFL7, DENND6B
Column: 41408_2024_1024_MOESM4_ESM.xlsx-Supplementary_Table_3-Unnamed_4

Genes (24): DNAH5, FAT4, IGLL5, H1-4, NRAS, ZFHX4, TENT5C, RYR2, CSMD3, TP53, DUSP2, FSIP2, TTN, USH2A, LRP1B, KRAS, MUC16, FAT1, TRAF3, DIS3, RYR1, PCLO, BRAF, FAT3
Column: 41408_2024_1024_MOESM7_ESM.xlsx-Supplementary_Table_6-Supplementary_Table_6_Potential_MM_driver_mutations

Paper: PMC10915134
